Paper: PMC10687570
Source: Rummagene, which extracts columns of genes from supplementary tables. Genes are given as human symbols even where the study used another organism, and not in the table's order.

Column: fnut-10-1274662.nxml--Gene_or_region_involved
Caption: we can develop personalized treatment approaches that optimize weight loss outcomes and overall health. **Table 3**  Summary of the p-values found for the association between genotypes and the phenotypesGene RegioMC4RMUC1ACEDGKDLEP
Genes (28): CYP1A1, CASR, SOD2, GPX1, PPARD, APOA5, CYP24A1, DGKD, CETP, PLIN1, LEPR, CYP2R1, ADIPOQ, ALDH2, TAS2R38, FABP2, MC4R, APOA2, CARS1, GC, DRD2, NQO1, CYP1A2, GHSR, ACSL5, COMT, GCKR, NMB

Column: fnut-10-1274662.nxml--Gene_or_region_involved_1
Genes (26): SHROOM3, HFE, CELSR2, MC4R, TRPM6, GSTP1, APOB, HNF1A, LDLR, FADS1, CYP1B1, ALDOB, KCNQ1, CYP1A1, TCF7L2, ABCG8, DCDC1, SH2B1, LIPC, KCTD10, MUC1, FTO, TF, LEP, MCM6, TMPRSS6

Column: fnut-10-1274662.nxml--Gene_or_region_involved_2
Genes (24): IL10, SH2B1, ADIPOQ, CDKAL1, SLC39A11, NAMPT, IL6, MC4R, ACE, SLC23A2, MMAB, BCO1, SLC2A2, LEPR, ADRB2, MTHFR, NBPF3, SLC23A1, TCF7L2, HMGCR, AGA, FUT2, CYP2R1, TF

Column: fnut-10-1274662.nxml--Genic_region; fnut-10-1274662.nxml--BMI_female_patients
Genes (8): CYP1A1, HMGCR, GPX1, MCM6, FTO, KCTD10, MC4R, NADSYN1

Column: fnut-10-1274662.nxml--Unnamed_16
Genes (5): DGKD, ACE, LEP, MC4R, MUC1
